Source: Rummagene, which extracts columns of genes from supplementary tables. Genes are given as human symbols even where the study used another organism, and not in the table's order.

Genes (5): GPBAR1, NR1H4, NR1I2, S1PR2, VDR
Column: v319.xml-Table_1-Receptor

Paper: PMC10730774
